Paper: PMC6631669
Source: Rummagene, which extracts columns of genes from supplementary tables. Genes are given as human symbols even where the study used another organism, and not in the table's order.

Column: viruses-11-00558.nxml--Unnamed_0; viruses-11-00558.nxml--Dam
Caption: **Table 4**  Increased expression of inflammatory factors by the placenta associated with embryos from ZIKV-infected damsTLR7Mx1CCL2CXCL1CXCL10IL-1βIL-18TNF-αIL-6
Genes (6): CCL2, CXCL1, CXCL10, IL18, IL6, TLR7
